Paper: PMC6471251
Source: Rummagene, which extracts columns of genes from supplementary tables. Genes are given as human symbols even where the study used another organism, and not in the table's order.

Column: mmr-19-05-3477.nxml--Name
Caption: determined in the Cotl, mock and siKRT6A cell groups. Primers used are listed in **Table I**  Primer sequences used in the reverse transcription-quantitative polymerase chain reactionGAPDHKRT6AE-cadherinTIMP-2MMP-2MMP-9β-CateninLEF-1TCF-4
Genes (5): GAPDH, MMP9, MMP2, LEF1, KRT6A
